Paper: PMC8533667
Gene lists read by software from the paper's tables and supplementary files (Rummagene). Names were converted to human gene symbols, whatever the organism studied; row order is not kept.

Column: 40101_2021_Article_267.nxml--Expression
Caption: detected 11 and 3 significantly (FDR < 0.05) upregulated and downregulated genes, respectively (Table **2**)  Fourteen protein coding genes with FDR < 0.05 in the differential gene expression analysisUpregulationKLK13S100A7ALOX5APUPP1KLK6SPRR1BTIMP1CTSLC15orf48GRINADownregulationEGR3TXNIP
Genes (12): ALOX5AP, UPP1, S100A7, CTSL, TIMP1, GRINA, SPRR1B, TXNIP, KLK13, EGR3, KLK6, COXFA4L3
